Gene lists read by software from the paper's tables and supplementary files (Rummagene). Names were converted to human gene symbols, whatever the organism studied; row order is not kept.

Genes (5): CIDEA DIO2 GAPDH PRDM16 UCP1
Column: ncomms8235-s1.pdf-1-Gene
Caption: Supplementary InformationSupplementary Figures 1-7, Supplementary Tables 1-3 and Supplementary References

Paper: PMC4455111
